Source: Rummagene, which extracts columns of genes from supplementary tables. Genes are given as human symbols even where the study used another organism, and not in the table's order.

Genes (86): AKT1, APC, APPL1, ARRB1, AXIN2, BAX, BCL2L1, BIRC5, BRAF, CASP3, CASP9, CCND1, CCND2, CDH1, CDKN1A, CTNNB1, DCC, DVL1, E2F4, EGF, EGFR, FZD1, GNAS, GNB3, GRB2, GRK2, GSK3B, IFNG, IFNGR1, IL6R, JAK1, KRAS, LEF1, LRP5, LRP6, MAP2K1, MAP2K2, MAP2K4, MAP2K6, MAPK1, MAPK3, MLH1, MMP14, MMP2, MMP7, MMP9, MSH2, MSH6, MYC, NFKB1, NFKB2, NOS2, PIK3CA, PIK3CB, PIK3R1, PIK3R2, PRKACA, PRKAR1A, PTGER2, PTGER4, PTGS2, REL, RELA, RELB, SMAD2, SMAD3, SMAD4, SOS1, SRC, STAT1, STAT3, TCF3, TCF4, TGFB1, TGFB2, TGFB3, TGFBR1, TGFBR2, TLR4, TLR7, TLR9, TNF, TNFRSF1A, TP53, VEGFA, WNT5A
Column: BMRI2020-5201587.nxml--Gene
Caption: in case-matched groups were analyzed using TaqMan Array Plates to screen DEGs (enumerated in **Table 2**)  Gene expression profiles in case-matched groupsNormal tissue (FC)ADRBK1AKT1APCAPPL1ARRB1AXIN2BAXBCL2L1BIRC5BRAFCASP3CASP9CCND1CCND2CDH1CDKN1ACTNNB1DCCDVL1E2F4EGFEGFRFZD1GNASGNB3GRB2GSK3BIFNGIFNGR1IL6RJAK1KRASLEF1LRP5LRP6MAP2K1MAP2K2MAP2K4MAP2K6MAPK1MAPK3MLH1MMP14MMP2MMP7MMP9MSH2MSH6MYCNFKB1NFKB2NOS2PIK3CAPIK3CBPIK3R1PIK3R2PRKACAPRKAR1APTGER2PTGER4PTGS2RELRELARELBSMAD2SMAD3SMAD4SOS1SRCSTAT1STAT3TCF3TCF4TGFB1TGFB2TGFB3TGFBR1TGFBR2TLR4TLR7TLR9TNFTNFRSF1ATP53VEGFAWNT5A

Paper: PMC7103040
